Paper: PMC9118485
Gene lists read by software from the paper's tables and supplementary files (Rummagene). Names were converted to human gene symbols, whatever the organism studied; row order is not kept.

Column: main.nxml--human_homolog_s
Caption: (Almendinger et al., 2011, WormBase., 2021) were all upregulated by HgCl2 (Fig. 3B & **Table 2**)  Categorized Differentially Regulated GenesPRKAA1, PRKAA2PRKACAPKIA, PKIB, PKIGCYP3A4, CYP3A43CYP2U1–PRKG1PDPK1GSTP1AASSABCB7LDB3, PDLIM5CHAF1BCLCN2CUBNDIAPH1, DIAPH2VCLDNM1LDYSFGABBR2DLC1,STARD13GNRHRKCNJ14, KCNJ4SLC12A4, SLC12A6KIT, PDGFRAADGRL3ATP2B2, ATP2B3MCM7ABCC4ABCC2TNNT1, TNNT3SLC12A2SLC12A3AGTR1, GPR15SLC9A3R1PMS2PTCHD3PKLR, PKMRBM10, RBM5RASGRP3DHX37RPS6KA1, RPS6KA2MAT1A, MAT2ASLC11A1,SLC11A2SGMS2SLC6A11, SLC6A6SLC6A8, SLC6A12SNX14UGT1A9, UGT2B28UGT1A8, UGT2B15DSTVPS13ARIPOR2, RIPOR3MTMR10,MTMR12NT5C2NDRG1, NDRG2MGAMAQP9ABCB1GCNT1, GCNT3SAPCD2GLRA3, GLRA4PCSK5, PCSK6LHX-3, LHX4ZNF500ATF1, CREB1, CREMDRD1, DRD5RGS9, RGS11GUCY2DASCL3LDB1, LDB2PDE3ARAB28SLC6A5, SLC6A14TIA1, TIAL1SIX4, SIX6HSPG2NALCNSPEGMAP2K7MBNL1, MBNL2MINK1, TNIKPDE8A, PDE8BCAMK2DKLHL8CTSE, PGA4, PGCMEGF10, MEGF11XKR4, XKR6, XKR7RAC1, RAC2SCRT1, SCRT2DBP,TEFCALM1DNM1, DNM2EYA1, EYA2, EYA4TCF3, TCF4, TCF12SNX18, SNX33NFKBIZNFE2L1,NFE2L2, NFE2L3CTSE, PGA3FAXCCTSACYP3A4, CYP3A5WWOXGBAGCLCHPGDSGSTO1, GSTO2FABP5, PMP2PLIN4PDXKCBR3SOD1UGT1A1, UGT2B28, UGT2B7CRYZACP7AQRINTS8RPL24U2AF2RICTORCBFBCDK9NOTO, VAX1RAXEN1, EN2OTX1, OTX2GSCZHX1ARID3A, ARID3CCCNT1NPAS4NEUROD1SMAD4DMRT3DOT1LE2F7HOXB8FOXR1NCOR1H2BC1BHLHE23NPAS1KDM7AKDM6A, UTYSBNO1ATOH1RORCPPARAHNF4A, HNF4GHHEXFOXA1, FOXA2ZIC1HIVEP1NFE2L1SF3B1BSXEOMES,TBR1DCAF11ZFHX3ZNF729, ZNF99ZNF318ZNF148ZNF653ZNF689PPHLN1CCT7CLPPDNAJC2DNAJA1, DNAJA4SATB2ST13HSPB2CRYAB, HSPB6HSPA5ATP2C1CACNA1AWNT5A
Genes (110): GCLC, DNAJC2, SPEG, MCM7, CACNA1A, NPAS1, ZNF148, CAMK2D, PDPK1, ZNF653, HOXB8, RORC, CCNT1, ABCC2, ATOH1, ZNF500, PTCHD3, NPAS4, H2BC1, PMS2, HPGDS, PDXK, DHX37, ACP7, ADGRL3, PPARA, RAB28, CRYZ, ST13, SMAD4, CLPP, DNM1L, U2AF2, HHEX, SATB2, GABBR2, ASCL3, KLHL8, AQP9, PLIN4, CTSA, SAPCD2, SNX14, GSC, BHLHE23, ZFHX3, PPHLN1, INTS8, AQR, CDK9, GNRHR, SGMS2, RPL24, CBR3, ZNF318, NT5C2, RASGRP3, FAXC, ABCB7, PRKG1, BSX, CLCN2, CCT7, GUCY2D, ZIC1, E2F7, WNT5A, NEUROD1, ZHX1, DOT1L, RAX, CYP2U1, NCOR1, DMRT3, HSPG2, PDE3A, NFKBIZ, VPS13A, GSTP1, NHERF1, WWOX, ATP2C1, CUBN, CALM1, GBA1, CHAF1B, VCL, DCAF11, HSPB2, SLC12A2, KDM7A, CBFB, NFE2L1, HIVEP1, ZNF689, RICTOR, HSPA5, PRKACA, AASS, MAP2K7, SOD1, MGAM, ABCC4, NALCN, SBNO1, DST, DYSF, SF3B1, ABCB1, FOXR1
